Paper: PMC9393364
Source: Rummagene, which extracts columns of genes from supplementary tables. Genes are given as human symbols even where the study used another organism, and not in the table's order.

Column: Table_4.XLSX-Sheet1-Unnamed_2
Caption: (MGI) database was used for phenotype prediction and functional analysis of some representative DEPs (**Supplementary Table 4**)  Click here for additional data file
Genes (1379): THRAP3, NATD1, PPIL3, ACTA2, MYOF, ELAPOR1, USP24, ACOT9, MTAP, PKP2, RPL7, GTF2H1, TPD52L1, SCLY, HERPUD1, ETFA, TFIP11, CD151, COTL1, TRMT112, LRRFIP1, TINAGL1, RAB11FIP5, HHIPL2, ALDH7A1, TPI1, TMEM120B, NME3, TXNDC8, HSPA12A, FHIP2A, ESAM, ACSS2, MYO5A, CD109, NLRX1, LSS, PAK1, CDADC1, HMGCL, DFFA, RACK1, PHGDH, SLC25A13, CBX3, SIRPA, PGLYRP3, RIPK3, MAN2C1, DENND1C, KPNA2, LAMA2, RAB20, DDR1, SSR1, KYAT3, EEF1B2, SLC7A1, PABPC4, GSDMD, SPRYD4, WARS1, ANKRD44, PPM1F, SPAG9, DNAJC7, TWF1, OAS1, HK2, KRAS, MAP4, ITGB2, PRKAA1, ARSB, UBR3, GMFB, EXOSC10, SLC9A1, IRF2BP2, DIP2B, CYTH4, CEBPB, ALDH6A1, C1R, YBX1, DOP1B, LRCH1, PNN, VWA8, EMILIN1, BIN2, ENSA, LRPAP1, CNTFR, PTPN7, GCAT, DDX19A, CDH1, GNL3L, ARFGEF2, TRADD, RPE, RANBP9, CLMN, CTSK, RIN3, TNPO3, SRRM1, WAC, CROT, FXN, UPRT, POR, IFI44, MFGE8, NT5C3A, ME2, KIAA1191, WIPF2, ATP6V1F, MAOB, BCAT2, GAA, ACOT7, GBP3, MAL2, STK10, FABP4, REEP6, DCTN6, ASNS, CCNK, VPS39, SARAF, LPO, DIAPH2, HLA-DMA, NUB1, RIDA, LPIN3, GPD1L, DPT, ANXA1, NTPCR, ARRB2, PFDN2, LMTK2, SLC29A1, CLDN7, LRRFIP2, QKI, HERC6, BDH1, PDZD8, IFI30, USP10, CKAP4, CNOT3, ASL, TBXAS1, BLNK, DST, CAV1, CMTR1, PRP4K, EXOC4, HADHA, PLOD1, TIMP1, SMAP1, SEPTIN6, HEXB, CASP8, RPL36, MCM4, CTSS, GAPDH, ATP6V0A1, FAM32A, ISYNA1, DMXL1, VBP1, SLC25A4, GRWD1, TARS2, SKAP2, CHD4, STAT1, FADD, ARHGDIB, FLNC, GFUS, BECN1, PCMTD1, MTHFD1L, LGALS9, XAB2, EHMT1, IPO9, HLA-DMB, CD163, DOCK10, CP, DNAJC13, MMP2, ENDOG, PCMT1, HADHB, BASP1, PURB, DPP7, PTPRJ, GLB1, GNG10, F13A1, CORO1B, GMPR2, RNASEL, DDX19B, MAPK13, GIPC2, ACTB, ECHDC1, IMP3, VIM, ATF7, ALDH4A1, SEC11C, PLOD3, SUCLG1, DNAJC12, POLR2G, SHARPIN, CNP, CKB, PTPN11, SMC2, STING1, AP5Z1, MCM6, TERF2, BRD4, UBTF, STK4, HSD17B10, ZBP1, RASA4, CYP27A1, MACROD1, ITGAL, PSME1, SEC23B, CSF2RB, RPIA, VAV1, RNASEH2C, NOAZFP, SULT1A1, SSR4, HSPH1, DAG1, GNG7, ECHS1, KPNB1, WAS, PLAUR, ANXA3, ZNFX1, LPCAT2, KRT15, RPS6KA1, CHI3L1, FLYWCH2, CYP7B1, RBPJ, ITGAM, COQ5, VCAM1, SEPTIN4, CD74, WASHC3, CNN2, CDKN2AIP, IKBKB, CORO1A, SYMPK, ACTR3, SLC44A3, HNMT, ADAM17, HMGN4, GSDME, RCSD1, SCIN, HIBADH, ARPC1B, CRELD2, OXCT1, DCPH1, GALNT7, CAPZA1, HYCC1, EHD1, GALNS, EEF1G, PLEK, KYNU, NADK2, EHD2, ECM1, ANK2, NEDD4, LPXN, AGR2, MT1A, C5orf15, AK1, MSI2, NFYA, HMOX2, DNAJB1, VCAN, ACAT2, PFN1, H2AZ1, OTULIN, IRAK1, ITIH1, FDPS, LRRK1, MID1, NCF4, CCNT1, HTRA1, CDC42BPG, PI16, BIN1, BACC1, WDFY4, FKBP7, EIF2AK4, DGKA, MARCKSL1, NAPRT, AGPS, FAM107B, SH3BP1, NIFK, PTGIS, MCM3, SRC, VPS37A, MCFD2, CLIC1, CDC123, SMS, IFI35, ACP2, MAGED2, HK3, TBCB, H1-2, STXBP2, S100A9, PRKCD, ECI1, MYO1G, ARHGAP25, PIH1D1, ARID2, STK3, PRRC2C, NUCB2, COQ7, PRTN3, RPS9, EYA3, MYO1F, INPP4A, AMDHD2, EPHX2, MVK, HAUS5, NRBP1, LGALS3, GMPPB, PALLD, ARL15, CSF1R, CDKN1B, NIT1, TRMT1L, SNX29, OGDH, CD2, HLA-A, CORO7, OGFR, H2AC12, GDA, NOL3, ACTG1, GART, CBR4, RPL4, DMBT1, GOLIM4, DYSF, APBB1IP, CRISP3, ERLEC1, FKBP11, HSF1, ZNF830, PLEKHA5, SF3A1, CNPY3, COXFA4, DDX41, MPO, CEP135, ECH1, NDUFAB1, GALK1, RASIP1, PTPN23, HSP90AA1, TOX4, CSTF2, EXOSC3, IRF9, KRT6C, BSG, ZDBF2, GOLM2, SRSF2, SURF1, GRB2, KLC1, COL17A1, SUB1, FKBP15, SARM1, STX3, DMD, GPD2, MT-ND1, ACIN1, HLA-DRA, MRC1, GID8, EPCAM, CCDC50, RSF1, TECPR2, GORASP2, INPP5F, HSD17B8, WDR44, MPC2, P3H1, MRGBP, SIPA1, PTGFRN, CDC42EP1, SYK, GPI, ALOX15, SDCBP, LRBA, BLOC1S5, PEX14, ADIPOQ, ADAM9, THOP1, ARHGEF16, DENND10, CTNNA1, GPD1, DLG1, EXOSC2, PHYH, PTPN1, OGT, AZU1, SELENOH, RNF31, SAMHD1, DBR1, GBP2, XAF1, ARFIP2, TAPBP, OPTN, IDH1, NIPSNAP1, DTX3L, ACACA, DYNC1LI1, SPTAN1, CIRBP, ELMO1, EPB41L1, HCLS1, GTF3C6, RPS7, RAD23A, ACAD10, SQLE, CLCC1, RPL13A, COQ9, DOCK7, RABEPK, CISD1, ITGAX, CXCL16, CCT6A, ENO1, TM9SF4, HMGB2, FRMD8, EPB41, PTX3, CARD9, PPP4R2, AKAP1, SIN3A, FABP3, GBP4, GOSR1, PKM, RPS19, SVIP, ATP6V1C1, TRPS1, AIFM1, URI1, NIBAN1, AFAP1L2, MPEG1, NDUFS3, KHSRP, HSPA4, IL1RN, SND1, THEMIS2, NCBP1, TNS3, APMAP, CMAS, A2M, UGP2, PFDN4, SEL1L, SH3BP4, CRYL1, LCP1, TMT1A, WDR91, PON3, NMD3, RPA3, FASN, SELENOM, UNC93B1, HEATR1, CAMK1D, CCT2, RNF20, MRPL20, HDAC1, SERPINB8, RAB7A, SRPK1, FHL5, TTC4, ARHGEF2, SH3KBP1, SBF1, PMVK, ACAA1, ALYREF, KRT14, LAMTOR5, ABR, LTBP2, HSPA12B, BAX, ERMP1, EIF2AK2, FTL, EFTUD2, GTF2B, VPS4B, SMARCA4, RASAL1, TLR2, NFKB1, RAB32, S100B, VPS41, SMCHD1, NID1, GMFG, FNBP1, LGMN, RPS18, RNASE6, EMILIN2, ANKRD13A, ZNF699, PRPF6, TGFBI, UAP1, DDX46, AGPAT3, FNBP1L, ARHGAP15, SUPT6H, TPP2, ATP2A3, TRAF2, EIF1AX, DECR2, TRIP12, ARHGEF40, EDC4, SMNDC1, SH3BGRL2, NT5C2, PSMB6, BCAM, ARHGAP4, PYCARD, NUDT3, LDAH, BORCS7, H2AC11, IFIH1, CAST, CHM, FEN1, EIF3E, DDX6, SLC16A1, PARVG, MAPRE1, PC, SF3B2, FYB1, MFSD6, KIAA1217, TOM1L1, NECAP2, CHP1, DDX21, ACSL4, CTSZ, MSL1, LALBA, KLHDC7A, AIF1, PROS1, FGR, HPS1, TRAP1, RAB6A, TJP1, FBN1, HPX, CCT4, CYP11A1, MCM7, NUDT12, IFIT5, THNSL1, RDH11, SNX6, PDLIM2, CPT1A, HSPA5, PEPD, RPS27A, STAT6, CMPK2, ZNF687, H2AC20, GABPA, SEPTIN1, UBXN1, CTNNB1, PLCG2, PBRM1, CAPG, GLS, CSTB, EIF2B4, PAPLN, KCNAB2, NCK1, EIF4ENIF1, CHORDC1, ROCK1, SERPINB5, ARHGEF1, SGPP1, TRAF3IP2, PTK2B, AOC3, MCAT, SYNJ1, SUOX, PACS1, PPA1, BNIP3L, NIPSNAP2, CDK7, TBL1XR1, DLGAP4, DOCK8, MCM5, PSMB1, MAP7, FAM241A, SERPINF2, P4HA1, RASSF2, UPF2, COL6A5, INPP5D, SLC25A1, SCAMP1, NCOA2, RPS17, COL7A1, TOP1, CTCF, PSMB8, CALU, PSTPIP1, PDE5A, ELMO2, MCEE, NAGK, RAP2A, SLAIN2, PDIA3, PCCB, AAK1, HSPB1, FNDC3A, GOT1, DOCK11, CD247, ARHGAP45, CSK, TLN1, SNTB2, FBLN1, S100A8, NIF3L1, GPAM, STT3A, GNG2, QNG1, CTSW, BAK1, SLC38A2, TUBB2A, GRPEL1, CBX5, ADAR, CGNL1, FBLN2, AHNAK2, PKN1, LTA4H, MTMR14, LCP2, NPM1, STAU1, CMPK1, STRN4, IRS1, SMDT1, ACOT8, NADSYN1, PFKP, MCCC1, RNF40, MED9, MTSS1, THUMPD3, IDH3B, SLC25A46, TRIM2, PGK1, ADISSP, PARP14, ACSF3, IFI44L, UTP18, CASK, PLEKHO2, SRI, STK26, SWAP70, TRPV2, HP, CARD6, CCDC47, TNC, MIOS, CTIF, LSP1, NCAPG, COXFA4L3, PPP1R21, PFDN5, KPNA4, SERPIND1, MYO6, NAMPT, APAF1, MRTFA, PRCP, ERAP2, KIF3B, ISCA2, RAP1GDS1, ERO1A, MSR1, LBR, ZC3HAV1, GSTM1, API5, POU2F1, GALM, SCP2, HSPA1A, SAA1, HOOK1, GSTP1, LIMD2, CISD2, SP140, DENND4C, SF3B1, PLEKHA6, GALNT10, SLC28A3, ATP5F1C, EFHD2, AP1M2, CSN3, ANKRD22, PPIA, ADD1, PALM2AKAP2, RBX1, SNX17, RPL11, MOB3A, GCK, TMSB4X, ATP6V1E1, VAV3, CLUH, B2M, MYH9, CASP1, GIMAP7, COMMD9, RPL6, PSME2, NMI, SLC3A2, GNS, CSRP2, CD1D, ZG16B, COPB1, AHSA1, CYBB, TBK1, TPM3, GSN, SF1, CTSL, TGM2, ENPP3, WDR76, COQ8A, AVL9, TCIRG1, SERPINB4, LDHA, DNMBP, UGDH, FAH, ACSL1, DIAPH1, ITIH4, IDH2, MAPKAPK3, IVD, LGALS3BP, TAOK3, ABCC1, CD14, MAP1A, SPECC1, HYOU1, GALE, FGD3, SORD, TPR, ADPRH, CD177, IRAK3, SP110, WDR33, STXBP5, DNAJB11, GTPBP4, GPATCH8, BCKDHB, IGSF8, SNX27, ZNF280C, CC2D1B, RPS24, DMAP1, PBX2, STARD10, PIN4, BORCS6, MMAB, SERPINC1, TBC1D15, EEF1D, AGT, ATP2B1, NEK6, UGGT1, CCT3, ATP6V1A, BMP2K, SLC35B2, FN1, SYNE1, EHHADH, TOR1AIP2, ARIH2, MMUT, PPA2, RBM4B, DHRS11, ETHE1, FAR1, SUGP1, CLIC2, ZFP36L2, UBE4B, AHR, NCKAP1L, ARHGEF18, USP15, SEC61A1, STX7, ARMC8, UBA3, PLRG1, XYLB, ISG15, MAPK14, DNASE2, MRFAP1, IQGAP1, DPYSL3, A1BG, FAM20C, PSMB9, FERMT3, RBM47, PDHA1, EXOC3, CAV2, BAD, IMPDH1, MKNK1, RPS14, C5, CSN1S1, TP53I3, SLC30A1, F13B, ATP6V1B2, RGCC, CASP7, FES, CDC5L, AFDN, CHMP4A, CEP43, PTPN6, NCF2, HCK, PIGR, FGA, MBP, PLCB3, HMOX1, ARHGEF6, IL4I1, TMED7, VPS33A, ZMYND11, ABLIM1, DES, STAT2, PDLIM1, MGST3, RRP12, DOCK4, NCOR2, FTH1, UBA7, SYVN1, TRIM21, ADAMTSL4, ACADVL, YIPF6, ASPA, F11, GGT1, NME2, ABCG2, CIAO1, TAGLN2, LTBP4, TBC1D8B, DCXR, CPOX, TUBB6, RTN4, FGB, H2AC14, PITPNA, OTUD4, TTLL12, RNH1, SOD2, RNASEH2A, VIRMA, MTARC2, CYBA, CSAD, NFATC2, ALDH1L2, SNX2, MOCOS, ALAS1, CRYBG1, FKBP3, ACLY, LRRC25, PAXBP1, GLIPR2, ZNF185, ARVCF, CYRIB, ABCC4, RPL37A, BTN1A1, SF3B5, TNRC6C, HACD3, UTRN, UBE2L3, PLA2R1, CCDC6, IDH3G, ATAD1, CYRIA, ASRGL1, RHOG, MGAT4A, FGFBP1, PRPF40A, PPID, CKAP5, ADA, SNRNP200, CAPZB, TMEM87A, TAPBPL, OPLAH, TMPO, S100A12, GTF2F1, DCPS, COLGALT1, RPL18, SLC2A1, RPL24, HDHD5, CDH11, ATP6AP1, SPATA20, GYS1, KIAA1671, ICAM2, CPSF1, CLCN7, NUP210, ITCH, SDS, S100A13, C4BPA, ZMYND8, SCAF4, RAB2B, LAP3, SNX1, RFXAP, SBF2, PDCL, PLTP, ARID1A, TTC27, RDH14, SUCLG2, EPHX1, GGCT, TWF2, CFP, RELB, NUP214, F12, RNF181, FLII, STAT3, RCC2, TNFAIP2, RMDN1, CREBBP, ERAP1, UBR1, ATP6V1G1, PFKM, AKAP11, B4GALT1, LPL, MTCH2, HID1, IARS1, F2, MED7, SPTBN1, NDUFA10, RILPL1, HEBP1, DECR1, SOS1, ENDOD1, CD68, BCKDHA, SERPINB1, ARHGEF11, CD5L, GRN, UMPS, THOC1, RNASET2, KEAP1, HEATR5A, TFEB, RAC2, OS9, CDC42SE1, FAM20A, FAF2, PLBD1, VCPIP1, NOSIP, MTARC1, EIF6, FIP1L1, ARHGAP17, POLR1B, RAB18, ALOX15B, HYPK, FLNA, HSP90B1, EEF2K, TOP2B, TMSB10, NUDCD3, LPGAT1, MAP3K4, ERGIC1, GJA1, SNX16, NCF1, IFITM1, ZFYVE16, PDXDC1, UBE2K, RPA1, LIG3, DDAH1, MAP2K6, SMG9, CDK6, GAMT, ATXN3, APOBR, IL16, DPH1, CYB5A, NES, CARMIL1, RPS25, RHPN2, TUT7, CTH, MAPK1, CTSH, NSMAF, LIN7A, PLS3, ACTL6A, DBT, DDX23, SLC34A2, ARAP1, TCP1, PEX19, PICALM, IQGAP2, RPS3A, TSTD1, ASS1, MXRA5, SCAF11, SNAPIN, CRYZ, H2AJ, LBH, TYK2, IFI16, TAP1, PFDN6, MX1, YIF1B, HSD17B4, BAG3, GGA3, GCLM, TAF5, ST14, CRIP1, FCGR1A, PNO1, CBFB, PPP6C, PRKCB, SEC61B, CBL, CAP1, DNPH1, CNOT1, MED20, MTHFR, CCT7, SNTA1, LIPA, MNAT1, EXOC8, GMIP, DIS3, MCM2, XRN2, TM9SF2, DPYD, PLEKHA2, IPO11, PML, ATP6V1H, PPP1R18, CCAR2, CEP170, RGS10, SGPL1, ITGA1, IDO1, OLFM4, HPRT1, BLOC1S4, MICU2, H1-1, PTPRC, CASC3, CMBL, VASP, DOCK2, SYPL1, CRLF3, PAPOLA, PLXNC1, GOT2, HRG, CYLD, IDI1, COL15A1, EML4, SGSH, PSMB10, TACC1, LACTB, EPB41L2, SQOR, EVL, FMNL1, RETREG3, DNMT1, ATG3, SP1, PRPF8, RNF213, MMS19, ARL6IP6, WDR12, CTTNBP2NL, TBCC, PIK3CD, MTHFD2, RPL35, PGLYRP1, EPS15, CD36, LGALS1, VPS11, ATP5PO, DHRS4, ACADSB, DDX27, COBLL1, SDE2, TUBA1C, RPL27A, ATP13A3, PPM1K, RUNX1, MYBBP1A, ACSL6, MSN, ITGA6, SRXN1, C1S, SFXN1, PSMD5, WASF2, PLA2G15, MAP2K2, SASH3, LACTB2, USP4, TNS2, MYO9B, UBAP2L, PATJ, MECR, UBE2Q1, FAM50A, TECR

Column: Table_3.XLSX-Sheet1-Unnamed_2
Caption: prolactin signaling pathway, renin-angiotensin system, and fluid shear stress and atherosclerosis, included 49 DEPs (**Supplementary Table 3**)  Click here for additional data file
Genes (9): AGT, ACTB, CAV1, PRKCB, CYBA, STAT1, PRCP, HSPB1, ACTG1

Column: Table_2.XLSX-Sheet1-Unnamed_2
Caption: further study (Figure 3A). After accounting for overlapping DEPs, a total of 59 DEPs (**Supplementary Table 2**)  Click here for additional data file
Genes (46): ACTB, CAV1, PRCP, ASS1, THOP1, HSP90B1, HSP90AA1, NFATC2, MAPK14, MAP2K2, CAV2, KRAS, GRB2, PRKCB, NFKB1, BAD, AGT, KEAP1, SRC, HSPB1, PRKAA1, NCF2, SOS1, MAPKAPK3, MAP2K6, IKBKB, STAT3, GSTP1, PIK3CD, HMOX1, CYBA, ARHGEF2, CTSL, GCK, STAT1, MAPK1, PLCG2, MGST3, ACTG1, RAC2, MMP2, MAPK13, CTNNB1, VCAM1, GSTM1, NCF1

Column: Table_1.XLSX-Sheet1-Unnamed_2
Caption: 10 peptides (Figure 2B). Compared to the C group, a total of 3,739 DEPs (**Supplementary Table 1**)  Click here for additional data file
Genes (54): NEDD4, RBPJ, GPD1L, FLNA, CAV1, PRKCD, F11, ACTG1, PRCP, PRKCB, PLOD3, TLN1, ACTB, PTPN11, ERAP1, F12, CLIC1, CTSH, ANK2, PTPN6, RGCC, SMARCA4, SOD2, PLEK, ALOX15, STAT1, ARID1A, HRG, ACTA2, B4GALT1, PTPRJ, BLOC1S4, PDE5A, PML, DDAH1, AGT, GJA1, SLC9A1, ANXA3, C5, ADIPOQ, DES, SNTA1, CYBA, PROS1, F2, RAP2A, PKP2, FGB, HSPB1, ECM1, ROCK1, FERMT3, MYH9
